Paper: PMC11988380
Gene lists read by software from the paper's tables and supplementary files (Rummagene). Names were converted to human gene symbols, whatever the organism studied; row order is not kept.

Column: diagnostics-15-00923.nxml-Table_1-Target; diagnostics-15-00923.nxml-Table_2-MPS2_Analyte; diagnostics-15-00923.nxml-Table_3-Target
Genes (12): APOC1 TFF3 B3GNT6 ERG NKAIN1 TMSB15A SPON2 KLK4 KLK3 HOXC6 OR51E2 CAMKK2
